Paper: PMC13264801
Gene lists read by software from the paper's tables and supplementary files (Rummagene). Names were converted to human gene symbols, whatever the organism studied; row order is not kept.

Column: v1.xml-Table_1-Unnamed_1
Genes (15): CD274 CD38 CD4 CD68 CD86 EOMES ITGAX LAG3 MRC1 NCAM1 PECAM1 PSMB9 PTPRC SOX10 TBX21
